Source: Rummagene, which extracts columns of genes from supplementary tables. Genes are given as human symbols even where the study used another organism, and not in the table's order.

Genes (14): TMPRSS2 C3 BSG IMPDH2 CCR1 EIF4A1 IL6 PIKFYVE CXCL10 EIF1AX ACE2 SF3B1 CTSL FURIN
Column: pt0c00074.nxml--acronym
Caption: play crucial roles in one or more aspects of the disease, as shown in **Tables 4**  Selected Human Proteins Involved in SARS-CoV-2 InfectionACE2FURINTMPRSS2BSGCTSLPIKFYVEIMPDH2EIF4A1EIF1AXSEC61A, SEC61BSF3B1JAK1/JAK2IL6C3CCR1CXCL10N.A.

Genes (147): GOLGA7 SRD5A1 TMPRSS2 TLR7 BRD2 RAB1A CTSL C3 ITGB1 IFITM2 EIF4A1 PTGS2 SLC6A20 ACSL3 IFITM1 ABO CKAP4 CAV1 RPS14 IL17A BRD4 CCL2 WASHC4 SIGMAR1 LGALS9 TRIM59 MRPS5 CSF3 ETFA HSPA5 IFIT2 G3BP2 CAMK2G FURIN MAPK13 HSP90AA1 AKT1 RTN4 FASN SMARCA4 AKR1B1 CDK2 CLEC4M NUP98 CH25H MIB1 NUP62 SRP72 GABRB2 NFKBIA TPCN2 NFKBIZ AAK1 ITGB5 EIF1AX GABRA1 JAK2 PLG EDEM3 SCARB1 CSNK2A2 RAB2A MASP2 IL1B RPS12 RNF41 VCP ELANE MBL2 TBK1 IL6 CD274 EIF4H CSNK2A1 TMPRSS11D DDX5 TBKBP1 GAK NUP214 TNF LARP1 MAPK12 GFRA1 IL1R1 SMAD4 IDE DHODH IL2 NDFIP2 ANO6 ZDHHC5 ACVR1B NUCLEOLIN IL10 RHOA RAB7A SMAD3 JAK1 MTHFD1 MAP2K3 RAB5C MEPCE TOMM70 NPC2 CCR1 STAT1 IFITM3 BSG SF3B1 ATR CLCC1 BTK BECN1 KPNB1 HDAC2 TSPO RIPK1 CXCL10 RARA RAE1 CTSC SKP2 ACE2 IMPDH2 REEP5 TRMT1 LILRB4 CSNK2B FKBP15 RARB KPNA2 NRP1 CDK1 G3BP1 PIKFYVE HMOX1 RARG CDC7 CIDEA C5 LY6E AXL HMGB1 CD209 UPF1 RPL36 CXCL8
Column: pt0c00074_si_001.xlsx-Table_S1_Targets-Unnamed_1
Caption: pt0c00074_si_001.xlsx

Paper: PMC7447080
